Paper: PMC10703771
Gene lists read by software from the paper's tables and supplementary files (Rummagene). Names were converted to human gene symbols, whatever the organism studied; row order is not kept.

Column: 41598_2023_48823_MOESM3_ESM.xlsx-Sheet1-List_of_6_internal_traits_that_affect_obesity_and_genetic_markers_that_can_affect_those_traits
Caption: gene function and mechanisms were well established by previous molecular studies (see Supplementary File **S3**)  Supplementary Table 3
Genes (35): ADIPOQ ADRB2 ADRB3 APOA2 APOE BDNF CETP CLOCK COMT CRP DRD2 FABP2 FADS1 FTO GCKR GHRL GLP1R GNPDA2 HTR2C IL2 IL6 INSIG2 IRS1 LEP LEPR MC4R MTCH2 NEGR1 NPY5R PPARG SH2B1 TCF7L2 TMEM18 TNF UCP2
